Source: Rummagene, which extracts columns of genes from supplementary tables. Genes are given as human symbols even where the study used another organism, and not in the table's order.

Genes (165): ENG, ARHGEF2, RABIF, IKBKB, MLF1, GTF2F2, ATP1B2, TBX18, SMURF1, CYP24A1, RPS6KL1, HDAC1, PRKCH, NSD2, ITGB1BP2, EIF2AK4, CELA2B, P2RY2, CYP7B1, A2M, SMAD6, EDARADD, PAWR, SNX1, POLA2, TFEC, ZFYVE9, XIAP, PCYT2, CYTH4, CNIH4, RBPJ, CYTH1, ATP2A3, CRP, PLXDC1, SRPK1, TBXAS1, KLF9, RAB6A, S100A12, CDC14A, BIN1, NPBWR1, GRAP2, CTF1, ZNF417, MTAP, CPSF1, LAMA4, CAMP, NAB1, KLHL41, GOSR2, CARD11, RCVRN, GTF3C4, SERPINB2, OR5B12, AXIN2, CD180, AXIN1, PPARD, TGM2, FXYD5, FRZB, ZNF215, EIF2S1, CCL21, MYOM2, RHOA, SCYL1, USP25, PDK4, EPB41L4B, CREBZF, CDKN2A, RASGRP3, RABGEF1, XPA, OLFML3, DSTN, TRAF5, C2, MC2R, SPARC, GUCY2C, CACNB3, ANGPTL3, DGKB, SBNO2, KLHL20, AKAP13, TNS1, GPR12, IL1R1, GHRHR, PDE4A, ATRX, ITPR2, CNTN1, UBA2, SLC28A2, PCDHB8, NCAM1, TARDBP, CD101, ZNF616, BLK, LTB4R2, GRIA2, SLC9A1, FAM3B, YARS2, SH2D3C, HOXB6, ALDH18A1, PDCD4, PHKG1, ACSL5, PRDM2, MBD4, CCL20, KDM2B, UNC5C, CCL11, KCNJ14, VCL, ZMYND11, PDZD8, ALDH1L1, ATRAID, SARM1, IGF1, MPHOSPH8, HBEGF, BAMBI, POU3F2, GPR68, ALDH1A2, KSR2, SPTB, NUTF2, IL5, EXOSC5, KIF9, SSRP1, PRKACG, GALR1, GOT2, CD19, SOX10, CTSW, PPL, NPR1, KPNB1, C1QTNF1, STAT4, OR2AG1, MYF6, HADHA, VIPR2, SELPLG, IKBKG, PTPRN2
Column: 1758-907X-2-3-S2.XLS-3_-_off-target_efficiencies-intended_target
Caption: ratio (see Additional File 1 Figure S1; for full screening results, see Additional File **2**)  Additional file 2Supplementary Tables 1-3. Table S1: Full screen results, Table S2: Target gene analysis (siRNA knockdown efficiencies), Table S3: Detailed analysis of 193 screen hits  Click here for file

Paper: PMC3068080
